Gene lists read by software from the paper's tables and supplementary files (Rummagene). Names were converted to human gene symbols, whatever the organism studied; row order is not kept.

Genes (1962): AAK1, AARS1, AASDHPPT, ABAT, ABCB9, ABCG4, ABHD12, ABHD14A, ABHD17A, ABHD8, ABI2, ABR, ACAP3, ACBD5, ACBD7, ACOT7, ACOT8, ACSBG1, ACSL3, ACSL6, ACTL6B, ACTR1B, ACTR3B, ACTR6, ACYP1, ACYP2, ADAM11, ADAM22, ADAM23, ADAP1, ADARB2, ADCY1, ADCY2, ADCY8, ADCYAP1, ADCYAP1R1, ADD2, ADGRA1, ADGRB1, ADGRB2, ADGRB3, ADGRL1, ADGRL3, ADORA1, AGAP1, AGAP2, AGAP3, AGBL4, AGGF1, AGPAT3, AGPAT4, AHCYL1, AIFM3, AIRE, AJAP1, AK5, AKAIN1, AKAP11, AKAP5, AKTIP, ALDH5A1, ALDH6A1, ALDH7A1, ALDOC, ALKBH4, AMER2, AMER3, AMIGO1, AMN1, AMPH, AMZ1, AMZ2, ANK2, ANK3, ANKRD13B, ANKRD24, ANKRD34C, ANKRD46, ANKRD65, ANKS1B, ANO3, ANO4, ANTKMT, AP1S1, AP2B1, AP2M1, AP3B2, AP3M2, AP4S1, APBA1, APBA2, APBB1, APC, APC2, APLP1, APP, AQP4, ARF3, ARF5, ARFGEF3, ARHGAP21, ARHGAP26, ARHGAP32, ARHGAP35, ARHGAP44, ARHGDIG, ARHGEF4, ARK2C, ARL3, ARL6, ARL6IP1, ARL8A, ARL8B, ARNT2, ARPC5L, ARPP19, ARPP21, ASAH2B, ASF1A, ASIC1, ASIC2, ASPDH, ASPHD1, ASPNAT, ASRGL1, ASTN1, ATAT1, ATCAY, ATL1, ATMIN, ATOH7, ATP13A2, ATP1A2, ATP1A3, ATP1B1, ATP1B2, ATP2B1, ATP2B2, ATP5MJ, ATP6V0A1, ATP6V0C, ATP6V0E2, ATP6V1A, ATP6V1B2, ATP6V1C1, ATP6V1D, ATP6V1E1, ATP6V1F, ATP6V1G2, ATP6V1H, ATP8A2, ATP9A, ATPAF1, ATRNL1, ATXN1, ATXN10, ATXN7L3, ATXN7L3B, AZIN1, B3GALNT1, B3GALT1, B3GALT2, B3GAT1, B3GAT2, B3GNT4, B4GALNT1, B4GALNT4, B4GALT2, B4GALT6, B4GAT1, BAALC, BABAM1, BAD, BAG4, BAP1, BASP1, BBLN, BCAN, BCAS1, BCAS2, BCL11A, BCL2L2, BCL7A, BEAN1, BEGAIN, BEND5, BEND6, BHLHA9, BID, BLOC1S2, BMERB1, BORCS8, BRINP1, BRINP2, BRINP3, BRMS1L, BRSK1, BRSK2, BSCL2, BSN, BTBD10, BTBD17, BTBD2, BTBD3, BTBD9, BTRC, C11orf87, C12orf43, C12orf76, C14orf132, C18orf32, C19orf73, C1QL1, C1QL2, C1QL3, C1QTNF4, C1orf115, C1orf122, C1orf216, C1orf52, C20orf203, C2CD2L, C2CD4C, C2orf69, C2orf72, C2orf80, C3orf80, C4orf50, CA10, CA11, CABLES1, CABP1, CACNA1A, CACNA1B, CACNA1E, CACNA1G, CACNA1I, CACNA2D3, CACNB3, CACNB4, CACNG2, CACNG3, CACNG4, CACNG5, CACNG7, CACNG8, CACYBP, CADM2, CADM3, CADPS, CALHM1, CALM1, CALM2, CALM3, CALN1, CALY, CAMK1D, CAMK1G, CAMK2A, CAMK2B, CAMK2G, CAMK2N1, CAMK2N2, CAMK4, CAMKK1, CAMKK2, CAMKMT, CAMKV, CAMSAP2, CAMTA1, CAMTA2, CARMIL2, CARNS1, CASD1, CASKIN1, CBLN2, CBLN4, CBX1, CBX6, CCDC106, CCDC177, CCDC184, CCDC25, CCDC85A, CCDC85B, CCDC88A, CCDC92, CCK, CCM2, CCP110, CCSAP, CD200, CDH10, CDH12, CDH18, CDH20, CDH22, CDH4, CDH8, CDH9, CDIP1, CDK14, CDK2AP1, CDK5, CDK5R1, CDK5R2, CDKN2D, CELF3, CELF4, CELF5, CELSR2, CELSR3, CEND1, CEP15, CEP170B, CEP19, CERCAM, CERS1, CFAP263, CFAP36, CGREF1, CHCHD6, CHD5, CHL1, CHN1, CHRM1, CHRM4, CHRNB2, CHST1, CHST10, CIMIP5, CINP, CISD2, CIT, CKB, CKMT1A, CKMT1B, CLASP2, CLCN3, CLCN6, CLDN10, CLDND1, CLEC2L, CLIP2, CLIP3, CLPTM1, CLSTN1, CLSTN3, CLTC, CLU, CLVS1, CLVS2, CMAS, CMC2, CMIP, CNDP1, CNGB1, CNIH2, CNIH3, CNNM1, CNP, CNRIP1, CNTN1, CNTN2, CNTN3, CNTN5, CNTNAP1, CNTNAP2, CNTNAP4, CNTNAP5, COA5, COBL, COL20A1, COLGALT2, COMMD9, COPS7A, COPS9, CORO2B, CORT, COX6A1, CPE, CPEB3, CPLX1, CPLX2, CPNE4, CPNE6, CPNE7, CPNE9, CPT1C, CRACDL, CRB1, CRB2, CREG2, CRH, CRIPT, CRMP1, CRTC1, CRYGA, CRYM, CSMD1, CSMD2, CSMD3, CSPG5, CSRNP3, CST3, CSTPP1, CTBP1, CTNNA2, CTNND2, CTXN1, CTXN2, CTXN3, CTXND1, CUX2, CXXC4, CXXC5, CYFIP2, CYP46A1, CYRIA, CYRIB, DAGLA, DBNDD1, DBX2, DCK, DCLK1, DCLK2, DCTN1, DCTN3, DDA1, DDAH1, DDHD2, DDN, DEAF1, DEF8, DENND1A, DENND5B, DENND6B, DESI1, DGKB, DGKZ, DIPK1A, DIPK1B, DIPK1C, DIRAS1, DIRAS2, DISP2, DISP3, DLEU7, DLG2, DLG4, DLGAP1, DLGAP2, DLGAP3, DLL3, DLX1, DMTN, DMXL2, DNAJA2, DNAJB2, DNAJC18, DNAJC5, DNAJC6, DNAJC7, DNAL1, DNER, DNM1, DNM1L, DNM3, DOC2A, DOCK3, DOCK4, DOHH, DOK5, DOK6, DPF1, DPP10, DPP6, DPP8, DPY19L1, DPYSL2, DPYSL4, DPYSL5, DRD1, DRD5, DRGX, DSCAM, DSCAML1, DSTYK, DTNA, DTNB, DUSP8, DYNC1I1, DYNLL1, DYNLL2, DYNLRB1, DYNLT2B, DZIP1, DZIP3, ECE2, EFNB3, EFR3B, EGR4, EHD3, EHMT2, EID2, EID2B, EIF4A2, EIF4E, EIF4E1B, EIF5A2, EIPR1, ELAVL2, ELAVL3, ELAVL4, ELFN2, ELMO1, ELMOD1, ELOVL2, EML6, EMX1, ENC1, ENHO, ENKUR, ENO2, ENOPH1, ENSA, ENTPD3, ENTREP2, EPB41L1, EPB41L3, EPDR1, EPHA4, EPHA5, EPHB1, EPHB6, EPHX4, EPS15, ERBB4, ERC2, ERI3, ERICH3, ERMN, ETNPPL, EVI5L, EVL, EXTL1, EXTL2, FABP7, FAIM2, FAM107A, FAM131A, FAM131B, FAM131C, FAM135B, FAM161B, FAM163B, FAM168A, FAM168B, FAM169A, FAM171A1, FAM171A2, FAM171B, FAM181B, FAM216A, FAM217B, FAM219A, FAM234B, FAM237A, FAM241B, FAM3C, FAM47E, FAM78B, FAM81A, FAM90A1, FARSA, FAT3, FAXC, FBLL1, FBXL15, FBXL16, FBXL17, FBXL18, FBXL19, FBXL2, FBXO2, FBXO41, FBXO44, FBXO45, FBXW11, FBXW7, FDX2, FEZ1, FEZF2, FGF1, FGF12, FGF17, FGF9, FGFBP3, FGFR1OP2, FIBP, FIG4, FIZ1, FKBP1B, FKBP8, FLRT1, FMN2, FN3K, FN3KRP, FNDC10, FNDC9, FOXD4L3, FOXG1, FOXRED1, FOXRED2, FREM3, FRG2B, FRMD5, FRMPD2, FRRS1L, FRS3, FSD1, FSD1L, FSTL4, FSTL5, FUT9, FXYD6, FXYD7, FZD3, G3BP2, GABARAPL1, GABARAPL2, GABBR1, GABBR2, GABRA1, GABRA2, GABRA4, GABRA5, GABRA6, GABRB1, GABRB2, GABRB3, GABRD, GABRG1, GABRG2, GAD1, GAD2, GALNT11, GALNT13, GALNT17, GALNT9, GALNTL6, GAP43, GAREM2, GARNL3, GAS7, GCSH, GDA, GDAP1, GDAP1L1, GDF1, GDF11, GDPD1, GET1, GFAP, GFOD1, GFRA2, GHITM, GIT1, GJD4, GLMN, GLRA3, GLRB, GLUD1, GMFB, GNAL, GNAO1, GNAQ, GNAZ, GNB1, GNB5, GNG13, GNG2, GNG3, GNG4, GNG7, GNL1, GOLGA7, GOLGA7B, GPC5, GPHN, GPM6A, GPR12, GPR137C, GPR150, GPR151, GPR158, GPR162, GPR19, GPR22, GPR26, GPR27, GPR37, GPR37L1, GPR45, GPR52, GPR6, GPR61, GPR62, GPR75, GPR83, GPR85, GPRC5B, GPRIN1, GRIA1, GRIA2, GRIA4, GRID1, GRIK1, GRIK2, GRIK4, GRIN1, GRIN2A, GRIN2B, GRIN2C, GRIN2D, GRIN3A, GRM1, GRM2, GRM3, GRM4, GRM5, GRM7, GRM8, GSG1L, GSK3A, GSK3B, GSX1, GUCY1B1, GUK1, HABP4, HACD3, HACE1, HAGHL, HAP1, HAPLN2, HAPLN4, HARS1, HCN1, HCN2, HCRTR2, HDAC11, HDDC2, HDGFL3, HDHD2, HECW1, HEPACAM, HES6, HHIPL1, HIGD1A, HIPK2, HIVEP2, HLF, HMGCLL1, HMX1, HOMER1, HPCA, HPCAL1, HPCAL4, HRH3, HRK, HS3ST2, HS3ST4, HS3ST5, HS6ST1, HS6ST3, HSD11B1L, HSPA13, HSPBP1, HTR1A, HTR1E, HTR2A, HTR3B, HTR5A, HTR6, HYCC2, ICA1L, ICAM5, IDNK, IFNA21, IFNW1, IGFL4, IGIP, IGLON5, IGSF21, IGSF8, IL17D, IMPG1, INA, INIP, INPP4A, INPP5F, INSM2, INSYN1, INSYN2A, IP6K1, IPCEF1, IQSEC1, IQSEC3, IRGQ, ISCA1, ISLR2, ITFG1, ITM2C, ITPK1, ITPKA, JAKMIP1, JAKMIP2, JAKMIP3, JPH3, JPH4, KALRN, KATNB1, KBTBD11, KBTBD6, KCNA1, KCNA2, KCNA4, KCNA6, KCNAB2, KCNAB3, KCNB1, KCNB2, KCNC1, KCNC2, KCNC4, KCND2, KCND3, KCNF1, KCNG3, KCNG4, KCNH1, KCNH3, KCNH4, KCNH5, KCNIP1, KCNIP3, KCNIP4, KCNJ10, KCNJ3, KCNJ4, KCNJ6, KCNJ9, KCNK1, KCNK10, KCNK4, KCNK9, KCNMB2, KCNMB4, KCNN1, KCNQ2, KCNQ3, KCNQ5, KCNS1, KCNS2, KCNT1, KCNV1, KCTD1, KCTD13, KCTD16, KCTD17, KCTD2, KCTD6, KCTD8, KHDC1, KHDRBS2, KHDRBS3, KIAA0319, KIAA0408, KIAA0513, KIAA0930, KIAA1549, KIAA1549L, KIF1A, KIF1B, KIF21A, KIF21B, KIF3A, KIF3B, KIF3C, KIF5A, KIF5C, KIFAP3, KIFBP, KIFC2, KIRREL3, KLC1, KLC2, KLF16, KLHDC3, KLHL1, KLHL2, KLHL22, KLHL32, KLRC2, KLRC3, KNDC1, KRT222, KSR2, KYAT1, LAMP5, LAMTOR3, LANCL1, LANCL2, LARS2, LCMT1, LCN15, LGI1, LGI3, LHFPL3, LHFPL4, LHFPL5, LHX2, LIMK1, LIN7B, LINGO1, LIX1, LLGL1, LMBRD2, LMO3, LMO4, LMTK2, LMTK3, LNX1, LONRF2, LPCAT4, LRATD1, LRFN1, LRFN2, LRFN5, LRP11, LRP1B, LRP3, LRRC3B, LRRC4, LRRC4B, LRRC4C, LRRC53, LRRC55, LRRC7, LRRC8B, LRRN1, LRRN2, LRRN3, LRRTM1, LRRTM2, LRRTM3, LRRTM4, LRTM2, LSAMP, LUZP2, LY6H, LYNX1, LYPD1, LYPD6, LYRM7, LYRM9, LYSMD2, LZTS1, LZTS3, MACIR, MADD, MAG, MAGEF1, MAGI2, MANEAL, MAP1A, MAP1B, MAP1LC3A, MAP1LC3B, MAP2, MAP2K1, MAP2K4, MAP3K10, MAP3K13, MAP3K9, MAP6, MAP6D1, MAP7, MAP9, MAPK1, MAPK10, MAPK11, MAPK3, MAPK4, MAPK8, MAPK8IP2, MAPK8IP3, MAPK9, MAPRE2, MAPRE3, MAPT, MARF1, MARK1, MARK4, MAS1, MAST1, MAST3, MATK, MATR3, MBD3, MBLAC1, MBLAC2, MBP, MC4R, MCF2L, MCF2L2, MCHR1, MCHR2, MCUR1, MDGA2, MEAF6, MED12L, MED29, MED9, MEF2C, MEGF10, MEGF11, MEGF8, MEIS3, MEPE, MESP2, METRN, METTL21A, METTL26, METTL6, MGAT3, MGAT5B, MICAL2, MICU1, MICU3, MINDY4B, MKKS, MLC1, MLF2, MLLT11, MLST8, MMD2, MMP16, MMP17, MMP24, MOAP1, MOBP, MOCS2, MOG, MON1A, MORN4, MOSMO, MPND, MPP2, MPPED1, MRFAP1, MRFAP1L1, MRO, MRPL28, MT3, MTA3, MTCL3, MTMR7, MTMR9, MTSS2, MTURN, MTX2, MYH15, MYO16, MYO5A, MYPOP, MYRIP, MYT1, MYT1L, MZT1, NABP2, NACAD, NACC1, NAGPA, NALCN, NALF1, NANOS3, NAP1L5, NAPA, NAPB, NAPEPLD, NAPG, NAT14, NBEA, NCALD, NCAM1, NCAM2, NCAN, NCDN, NCEH1, NCKIPSD, NCS1, NDFIP1, NDFIP2, NDRG2, NDRG3, NDRG4, NDST3, NDUFA5, NDUFAF4, NDUFB8, NECAB1, NECAB2, NECAP1, NEDD8, NEFM, NEGR1, NELL1, NELL2, NETO1, NETO2, NEURL1, NEUROD1, NEUROD2, NEUROD6, NF2, NGB, NGEF, NGRN, NHLH1, NICOL1, NIM1K, NIPA1, NIPAL3, NKAIN2, NKAIN3, NKAIN4, NKIRAS1, NKX1-2, NKX2-2, NKX6-2, NLGN1, NLK, NME9, NMNAT2, NOL4, NOS1AP, NOVA1, NOVA2, NPAS1, NPAS3, NPBWR2, NPM2, NPTN, NPTX1, NPTXR, NR2E1, NRCAM, NREP, NRG3, NRGN, NRIP3, NRN1, NRSN1, NRSN2, NRXN1, NRXN2, NRXN3, NSF, NSG2, NSMF, NT5M, NTM, NTNG1, NTNG2, NTPCR, NTRK2, NTSR2, NUAK1, NUDCD3, NUDT14, NUDT3, NWD1, NWD2, NXPH1, NXPH2, NYAP1, OC90, OCIAD1, OGDHL, OLA1, OLFM1, OLFM2, OLFM3, OLIG1, OLIG2, OMG, OPALIN, OPCML, OPRD1, OPRK1, OPRL1, OR13J1, OR14I1, OR1F1, OR2L13, OR2M4, OR52A5, ORC4, OSBPL1A, OSTN, OTOL1, OTUB1, OTUD7A, OXR1, P2RY12, P4HTM, PAAF1, PACC1, PACS2, PACSIN1, PAFAH1B1, PAFAH1B2, PAFAH1B3, PAIP2, PAIP2B, PAK1, PAK5, PALM, PANX2, PAQR4, PAQR6, PAQR8, PARD6A, PARP2, PAX6, PAX7, PCDH10, PCDH15, PCDH8, PCDH9, PCLO, PCMT1, PCNX2, PCSK1, PDE1B, PDE4A, PDE6B, PDE6H, PDP1, PDPK1, PDXK, PDXP, PDYN, PDZD7, PEA15, PELI3, PET117, PEX11B, PEX5L, PFDN1, PFDN2, PFDN4, PFN2, PGAP4, PGBD5, PGM2L1, PHACTR1, PHACTR3, PHF24, PHLPP1, PHYHIP, PHYHIPL, PI4KA, PIANP, PIGX, PIK3CB, PIK3R2, PIN1, PINK1, PIP4K2A, PIP4K2C, PIP4P2, PITHD1, PITPNA, PITPNC1, PITPNM1, PITPNM3, PJA2, PKD2L1, PKNOX2, PKP4, PLCB1, PLEKHA1, PLEKHB1, PLEKHB2, PLEKHM2, PLPP4, PLPPR1, PLPPR3, PLPPR4, PLPPR5, PNKD, PNMA1, PNMA2, PNMA8A, PNMA8B, PNPLA8, PODXL2, POLR2K, POLR3A, POLR3F, POLR3H, PON2, POP7, POU3F2, POU3F3, POU6F1, POU6F2, PPFIA2, PPFIA3, PPFIA4, PPM1H, PPME1, PPP1R16B, PPP1R1B, PPP1R26, PPP1R9A, PPP1R9B, PPP2CA, PPP2CB, PPP2R1A, PPP2R2B, PPP2R2C, PPP2R5B, PPP3CA, PPP3CB, PPP3R1, PPP4R4, PRB2, PRDM12, PREPL, PRKACB, PRKAR1B, PRKCA, PRKCB, PRKCE, PRKCG, PRKCZ, PRMT8, PRNP, PROKR2, PRPF19, PRR18, PRR36, PRR7, PRRT1, PRRT2, PRRT3, PRXL2B, PSD, PSD2, PSD3, PSME3IP1, PSPN, PSRC1, PSTK, PTER, PTH2R, PTK2B, PTN, PTPA, PTPN4, PTPN5, PTPRA, PTPRD, PTPRN, PTPRN2, PTPRO, PTPRR, PTPRT, PTPRZ1, PURG, PVALB, PYCR3, QDPR, QTMAN, R3HDM1, R3HDM2, RAB11FIP3, RAB11FIP4, RAB15, RAB22A, RAB26, RAB3A, RAB3C, RAB40B, RAB4B, RAB5A, RAB6A, RAB6B, RABL6, RAC3, RAD51C, RALYL, RANBP3L, RANBP6, RANGAP1, RAP1GAP2, RAP1GDS1, RAP2A, RAPGEF2, RAPGEF4, RAPGEF5, RASGEF1A, RASGRF1, RASGRF2, RASGRP1, RASL10A, RB1CC1, RBFOX1, RBFOX3, RBSN, RBX1, RCOR2, RCVRN, REEP2, REEP5, RELL2, REPS1, RESP18, RETREG2, RFK, RFPL2, RFTN2, RGR, RGS20, RGS4, RGS6, RGS7, RGS7BP, RHBDD2, RHBDL1, RHBDL3, RHEBL1, RHO, RHOBTB2, RIMBP2, RIMKLA, RIMS1, RIMS2, RIMS3, RIMS4, RIPPLY2, RIT2, RLBP1, RLIG1, RMDN3, RNF11, RNF112, RNF141, RNF157, RNF175, RNF182, RNF187, RNF208, RNF220, RNF41, RNFT2, RNPS1, ROBO2, ROGDI, ROM1, RORB, RPH3A, RPRD1A, RPRML, RPS6KL1, RTN1, RTN3, RTN4, RTN4R, RTN4RL1, RTN4RL2, RTP1, RTP5, RUFY2, RUFY3, RUNDC1, RUNDC3A, RUNDC3B, RXFP1, SALL2, SALL3, SAMD12, SAMD14, SANBR, SAP18, SARAF, SATB1, SBK1, SCAI, SCAMP1, SCAMP5, SCD5, SCG3, SCG5, SCHIP1, SCN1A, SCN2A, SCN2B, SCN3A, SCN3B, SCN4B, SCN8A, SCOC, SCRG1, SCRN1, SCRN3, SCRT2, SDHAF4, SEC14L5, SEC61A2, SELENOT, SEMA4F, SEMA5B, SEMA6B, SEPTIN3, SEPTIN4, SEPTIN5, SEPTIN7, SEPTIN8, SERGEF, SERINC1, SERP2, SERPINI1, SEZ6, SEZ6L, SEZ6L2, SFXN5, SGSM1, SGSM2, SGTB, SH2D5, SH3GL2, SH3GL3, SH3GLB2, SHANK1, SHANK2, SHC3, SHD, SHISA7, SHISA9, SHISAL1, SHTN1, SIAH3, SIPA1L1, SIRPA, SIRT3, SKA2, SKP1, SLAIN1, SLC10A5, SLC12A5, SLC15A2, SLC16A14, SLC17A6, SLC17A7, SLC18B1, SLC1A2, SLC1A3, SLC1A4, SLC22A17, SLC24A2, SLC25A18, SLC25A22, SLC25A23, SLC25A44, SLC2A13, SLC2A6, SLC30A3, SLC30A9, SLC32A1, SLC35B4, SLC35F1, SLC35F3, SLC38A8, SLC39A10, SLC39A12, SLC45A1, SLC45A4, SLC48A1, SLC4A10, SLC4A1AP, SLC4A8, SLC5A11, SLC68A1, SLC6A1, SLC6A11, SLC6A12, SLC6A15, SLC6A17, SLC6A7, SLC7A14, SLC8A2, SLC9B2, SLCO1A2, SLCO1C1, SLF1, SLIT1, SLITRK1, SLITRK5, SLU7, SMIM13, SMIM17, SMIM18, SMIM29, SMIM43, SMIM8, SMOX, SNAP25, SNAP47, SNAP91, SNAPC5, SNCA, SNCB, SNCG, SNN, SNORC, SNPH, SNRNP25, SNRPN, SNTG1, SNU13, SNURF, SNX10, SNX27, SNX32, SOBP, SOD1, SOHLH1, SORCS3, SOWAHA, SOWAHB, SOX1, SOX2, SP9, SPAST, SPATA2, SPECC1, SPHK2, SPIN1, SPINK9, SPOCK1, SPOCK2, SPOCK3, SPRN, SPRYD3, SPRYD7, SPTAN1, SPTBN2, SPTBN4, SRARP, SREBF2, SRGAP3, SRI, SRP9, SRPK2, SRRM3, SRRM4, SSBP3, SSTR2, SSTR4, SSX2IP, ST18, ST6GALNAC5, ST8SIA1, ST8SIA3, ST8SIA5, STAU2, STH, STK32C, STMN1, STMN2, STMN3, STMN4, STOML1, STON2, STOX1, STOX2, STUB1, STUM, STX1A, STX1B, STXBP1, STXBP5L, STXBP6, SUB1, SULT4A1, SUMO1, SUMO3, SUSD4, SV2A, SV2B, SV2C, SVOP, SYBU, SYN3, SYNDIG1, SYNGR1, SYNGR3, SYNJ1, SYNPR, SYT1, SYT11, SYT12, SYT13, SYT17, SYT2, SYT3, SYT4, SYT5, SYT6, SYT7, SYT9, SYTL2, TAC3, TAF13, TAFA1, TAFA2, TAFA5, TAGLN3, TANC2, TAOK3, TATDN3, TBC1D13, TBC1D24, TBC1D30, TBCB, TBKBP1, TBR1, TCAF1, TCEA2, TECPR2, TEF, TERF2, TERF2IP, TESPA1, TFAP2D, TFAP2E, TFPT, THAP10, THEMIS, THRA, THRB, THY1, THYN1, TIAM1, TIAM2, TLE5, TLN2, TM2D3, TM6SF1, TMA7, TMCC2, TMEFF1, TMEFF2, TMEM121, TMEM121B, TMEM130, TMEM132A, TMEM132B, TMEM132D, TMEM132E, TMEM144, TMEM145, TMEM14A, TMEM151A, TMEM151B, TMEM160, TMEM163, TMEM169, TMEM17, TMEM170B, TMEM178A, TMEM178B, TMEM179, TMEM183A, TMEM196, TMEM198, TMEM200C, TMEM221, TMEM229A, TMEM229B, TMEM235, TMEM240, TMEM242, TMEM25, TMEM266, TMEM268, TMEM271, TMEM278, TMEM59L, TMEM65, TMEM74, TMEM81, TMEM9, TMIE, TMOD2, TMTC4, TNIK, TNK2, TNPO2, TNR, TOGARAM1, TOLLIP, TOMM20, TOMM40L, TP53BP2, TP53INP2, TPBGL, TPD52, TPPP, TPRG1L, TRAM1L1, TRAPPC6B, TRHDE, TRIM2, TRIM23, TRIM37, TRIM46, TRIM67, TRIM9, TRPM2, TRPM3, TRUB2, TSC22D4, TSLIG3B, TSLIG3C, TSPAN5, TSPOAP1, TSPYL1, TSPYL4, TTBK1, TTC1, TTC19, TTC3, TTC7B, TTC9B, TTYH1, TUB, TUBA1A, TUBA1B, TUBA8, TUBB2A, TUBB2B, TUBB3, TUBB4A, TUBG2, TULP4, TUSC2, TVP23A, TYRO3, UBAP1L, UBE2K, UBE2M, UBE2O, UBE2QL1, UBE2V2, UBE2W, UBL3, UBL7, UBLCP1, UBQLN4, UCHL1, UCHL5, UCN, UNC13A, UNC13C, UNC5A, UNC5D, UNC79, UNC80, UROS, USE1, USP46, VAMP1, VAMP2, VAPB, VAT1L, VAX1, VGF, VPS26B, VPS35, VPS37D, VPS41, VPS50, VPS53, VPS9D1, VSNL1, VSTM2A, VSTM2B, VSTM2L, VSTM5, VSX1, VWA5B2, VWC2L, VXN, WASF1, WASF3, WBP2, WDR17, WDR47, WDR7, WFDC10A, WIPF2, WNT1, WNT10B, WNT7A, WSB2, WSCD1, XTBD1, YJEFN3, YPEL3, YPEL4, YWHAB, YWHAE, YWHAG, YWHAH, YWHAZ, ZBED11, ZBTB18, ZBTB7A, ZBTB8B, ZC3H8, ZCCHC17, ZDHHC14, ZDHHC22, ZER1, ZFP1, ZFP69B, ZFR2, ZFYVE28, ZFYVE9, ZIC1, ZIC2, ZIC5, ZMAT2, ZMAT4, ZNF184, ZNF25, ZNF365, ZNF382, ZNF425, ZNF428, ZNF771, ZNF804A, ZNF853, ZNF883, ZNG1F, ZNRF3, ZSWIM9
Column: 41467_2020_20087_MOESM11_ESM.xlsx-Supplementary_Data_8B-FinucaneSEG_Brain_Frontal_Cortex_BA9
Caption: S-LDSC. We determined that the non-coding annotations retained the bulk of the overall signals (**8**)  Supplementary Dataset 8

Paper: PMC7721881 (part 22 of 81)
